Paper: PMC8865133
Gene lists read by software from the paper's tables and supplementary files (Rummagene). Names were converted to human gene symbols, whatever the organism studied; row order is not kept.

Column: IPHB_A_2038209_SM5028.xlsx-Sheet1-Unnamed_2
Caption: Supplemental Material  Click here for additional data file
Genes (1213): AAGAB AAK1 ABAT ABCB1 ABCB11 ABCC1 ABCC2 ABCC5 ABCC9 ABCG2 ABL1 ACACA ACACB ACE ACHE ACLY ACP1 ACP3 ACTA2 ACVRL1 ADA ADAM10 ADAM17 ADAM33 ADAM9 ADAMTS4 ADAMTS5 ADCY1 ADCY2 ADCY5 ADH1C ADH5 ADIPOQ ADK ADORA1 ADORA2A ADORA2B ADORA3 ADRA1A ADRA1B ADRA1D ADRA2A ADRA2B ADRA2C ADRB1 ADRB2 ADRB3 AGL AGPAT2 AGT AGTR1 AGTR2 AHCY AHR AHSA1 AKR1A1 AKR1B1 AKR1B10 AKR1C1 AKR1C2 AKR1C3 AKR1C4 AKT1 AKT2 AKT3 ALB ALDH2 ALDH3A1 ALG5 ALK ALOX12 ALOX15 ALOX15B ALOX5 ALOX5AP ALPG ALPI ALPL AMD1 AMPD1 AMPD2 AMPD3 AMY1A AMY2A ANPEP AOC3 APC APEX1 APOB APP AR ARG1 ASAH1 ASF1A ATAD2 ATF2 ATIC ATP12A ATP1A1 ATP2A1 ATP5F1B ATR AURKA AURKAIP1 AURKB AURKC AVPR1A AVPR1B AVPR2 AXL BACE1 BACE2 BAD BAK1 BAX BCAT2 BCHE BCL2 BCL2A1 BCL2L1 BCL2L10 BCL2L2 BDKRB1 BDKRB2 BIRC2 BIRC3 BIRC5 BLK BMP1 BMP2K BMP4 BMX BRAF BRD2 BRD3 BRD4 BRDT BRPF1 BRS3 BTK C3 C3AR1 C5 C5AR1 CA1 CA12 CA13 CA14 CA2 CA3 CA4 CA5A CA5B CA6 CA7 CA9 CACNA1B CACNA1C CACNA1H CACNA2D1 CACNA2D2 CALCRL CALM1 CAMK1 CAMK1D CAMK2A CAMK2B CAMK2D CAMK2G CAMKK1 CAMKK2 CAMKMT CAPN1 CAPN2 CASP1 CASP2 CASP3 CASP6 CASP7 CASP8 CASP9 CASR CAT CAV1 CBR1 CBX4 CBX7 CBX8 CCKAR CCKBR CCL11 CCL2 CCL3 CCNA2 CCNB1 CCND1 CCND2 CCND3 CCNT1 CCR1 CCR2 CCR3 CCR4 CCR5 CCR6 CCR8 CCR9 CD247 CD38 CD4 CD40LG CD80 CD81 CD86 CDA CDC25A CDC25B CDC25C CDC42 CDC42BPA CDC45 CDC7 CDH1 CDK1 CDK2 CDK4 CDK5 CDK6 CDK8 CDK9 CDKN1A CDKN1C CDKN2A CEBPA CELA1 CERT1 CES1 CES2 CETP CFD CFLAR CFTR CHEK1 CHEK2 CHRM1 CHRM2 CHRM3 CHRM4 CHRM5 CHRNA2 CHRNA4 CHRNA7 CHUK CISD1 CLDN4 CLK1 CLK2 CLK3 CLK4 CMA1 CNR1 CNR2 COL1A1 COL3A1 COMT CPA1 CPT1A CPT1B CPT2 CREB1 CREBBP CRHR1 CRP CRTC2 CSF1R CSF2 CSNK1A1 CSNK1D CSNK1E CSNK2A1 CSNK2A2 CTNNB1 CTRB1 CTRC CTSA CTSB CTSD CTSE CTSG CTSK CTSL CTSS CTSV CXCL10 CXCL11 CXCL2 CXCL8 CXCR1 CXCR2 CXCR3 CXCR4 CYCS CYP11B1 CYP11B2 CYP17A1 CYP19A1 CYP1A1 CYP1A2 CYP1B1 CYP24A1 CYP26A1 CYP27A1 CYP2B6 CYP2C19 CYP2C9 CYP2D6 CYP3A4 CYP3A7 CYP51A1 CYP7A1 CYSLTR1 DAGLA DAO DAPK1 DCAF5 DGAT1 DGAT2 DHCR7 DHFR DHODH DIO1 DMPK DNM1 DNMT1 DNMT3A DNMT3B DPP4 DPP7 DPP8 DPP9 DRD1 DRD2 DRD3 DRD4 DRD5 DTYMK DUOX2 DUSP3 DUT DYRK1A DYRK1B DYRK2 DYRK3 E2F1 E2F2 EBP ECE1 EDN1 EDNRA EDNRB EEF1A1 EEF1E1 EGF EGFR EGLN1 EGR1 EHMT1 EHMT2 EIF2AK2 EIF2AK3 EIF4A1 EIF4H EIF6 ELANE ELAVL1 ELK1 ENPP2 ENPP7 EP300 EPHA1 EPHA2 EPHA3 EPHA4 EPHA5 EPHA7 EPHA8 EPHB1 EPHB2 EPHB3 EPHB4 EPHX1 EPHX2 ERBB2 ERBB3 ERBB4 ERCC5 ERN1 ESR1 ESR2 ESRRA ESRRB ESRRG EZH2 F10 F13A1 F2 F2R F2RL1 F2RL3 F3 F7 FAAH FABP1 FABP2 FABP3 FABP4 FABP5 FAP FAS FASLG FASN FBP1 FCER1A FCER2 FDFT1 FEN1 FFAR1 FGF1 FGF10 FGF2 FGFR1 FGFR2 FGFR3 FGR FKBP1A FLT1 FLT3 FLT4 FN1 FOLH1 FOS FOSB FOSL1 FOSL2 FOXO1 FPR2 FRK FTO FUCA1 FUT4 FUT7 FXYD2 FYN G6PC1 G6PD GAA GABBR1 GABPB1 GABRA1 GABRA2 GABRA3 GABRA5 GABRA6 GAK GALK1 GAP43 GAPDH GATA1 GBA1 GBA2 GC GCGR GCK GCLC GDPD5 GFAP GHRHR GHSR GJA1 GLI1 GLI2 GLO1 GLRA1 GLRA2 GLUL GOT1 GPBAR1 GPR119 GPR183 GPR35 GPR4 GPR52 GPR55 GRB2 GRIA1 GRIA2 GRIK1 GRIK2 GRIK3 GRK1 GRK2 GRK4 GRK6 GRK7 GRM1 GRM2 GRM5 GSK3A GSK3B GSR GSS GSTK1 GSTM1 GSTM2 GSTP1 GUSB GYPA GYS1 HAO1 HAS2 HASPIN HBB HCAR2 HCK HCN2 HCN3 HCRTR1 HCRTR2 HDAC1 HDAC10 HDAC11 HDAC2 HDAC3 HDAC4 HDAC5 HDAC6 HDAC7 HDAC8 HDAC9 HERC5 HIF1A HK1 HK2 HLA-DRB1 HLCS HMGCR HMOX1 HNF4A HOXD1 HPGD HPGDS HPRT1 HPSE HRAS HRH2 HRH3 HRH4 HSD11B1 HSD11B2 HSD17B1 HSD17B14 HSD17B2 HSD17B3 HSD17B7 HSD3B1 HSD3B2 HSF1 HSP90AA1 HSP90AB1 HSP90B1 HSPA5 HSPA8 HSPB1 HTR1A HTR1B HTR1D HTR2A HTR2B HTR2C HTR3A HTR5A HTR6 HTR7 HTT IARS1 ICAM1 ICMT IDH1 IDO1 IFNG IGF1R IGF2 IGFBP1 IGFBP2 IGFBP3 IGFBP4 IGFBP5 IGFBP6 IKBKB IKBKE IKBKG IL10 IL13 IL1A IL1B IL2 IL4 IL5 IL6 IL6ST ILK IMPDH1 IMPDH2 INS INSR IRAK4 IRF1 IRF3 ITGB2 ITK IVL JAK1 JAK2 JAK3 JUN JUNB JUND KARS1 KAT2B KAT5 KCNA3 KCNA5 KCNH2 KCNJ1 KCNMA1 KCNN1 KCNN2 KCNN3 KDM1A KDM2A KDM3A KDM4A KDM4C KDM4E KDM5B KDM5C KDM6B KDR KIF11 KISS1R KIT KLK1 KLK2 KLK3 KMT5A LARS1 LCK LDHA LDHB LDLR LGALS1 LGALS3 LGALS4 LGALS7 LGALS8 LGALS9 LIMK1 LIMK2 LIPA LIPC LIPE LIPG LITAF LNPEP LRRK2 LSS LTA4H LTB4R LYN MADD MALT1 MANBA MAOA MAOB MAP2 MAP2K1 MAP2K4 MAP2K7 MAP3K1 MAP3K10 MAP3K11 MAP3K12 MAP3K14 MAP3K19 MAP3K2 MAP3K20 MAP3K3 MAP3K7 MAP3K8 MAP3K9 MAP4K2 MAP4K4 MAPK1 MAPK10 MAPK11 MAPK12 MAPK13 MAPK14 MAPK3 MAPK7 MAPK8 MAPK8IP2 MAPK9 MAPKAPK2 MAPKAPK3 MAPKAPK5 MAPT MARK1 MARK2 MARK3 MC4R MCHR1 MCL1 MDH2 MDM2 MDM4 ME1 MELK MERTK MET METAP1 METAP2 MGAM MGLL MGMT MIF MKNK1 MKNK2 MLNR MLX MME MMP1 MMP10 MMP12 MMP13 MMP14 MMP15 MMP16 MMP2 MMP25 MMP26 MMP3 MMP7 MMP8 MMP9 MPEG1 MPG MPI MPO MS4A2 MST1R MT-ND6 MTNR1A MTNR1B MTOR MTTP MUC5AC MYC MYLK MYLK2 NAAA NAE1 NAMPT NAT1 NCF1 NCOA1 NCOA2 NEK1 NEK2 NEK6 NEU4 NFATC3 NFE2L2 NFKB1 NFKBIA NISCH NKX3-1 NMT1 NMUR2 NOS1 NOS2 NOS3 NOX1 NOX4 NOXA1 NPBWR1 NPC1L1 NPEPPS NPY5R NQO1 NQO2 NR1H2 NR1H3 NR1H4 NR1I2 NR1I3 NR3C1 NR3C2 NR5A1 NTRK1 NTRK2 NTSR1 NUAK1 NUAK2 NUF2 ODC1 OGA OLR1 OPRD1 OPRK1 OPRL1 OPRM1 OXSM OXTR P2RX3 P2RX7 P2RY1 P2RY12 PABPC1 PADI1 PADI2 PADI3 PADI4 PAK1 PAM PAOX PARP1 PARP10 PARP2 PBK PBRM1 PCNA PCOLCE PCSK7 PDCD4 PDE10A PDE11A PDE1A PDE1B PDE1C PDE2A PDE3A PDE3B PDE4A PDE4B PDE4C PDE4D PDE5A PDE6A PDE6C PDE7A PDE8B PDE9A PDGFB PDGFRA PDGFRB PDK1 PDPK1 PECAM1 PER2 PFKFB3 PGD PGF PGK1 PGR PHF8 PHKG1 PI4KB PIK3CA PIK3CB PIK3CD PIK3CG PIK3R1 PIM1 PIM2 PIM3 PIN1 PIP4K2B PIP5K1A PITRM1 PKIA PKM PKN1 PKN2 PLA2G10 PLA2G1B PLA2G2A PLA2G2C PLA2G2E PLA2G4A PLA2G5 PLA2G7 PLAA PLAT PLAU PLB1 PLEC PLG PLK1 PLK2 PLK3 PLK4 PNP POLA1 POLB POMC PON1 POR PPARA PPARD PPARG PPIA PPM1A PPM1B PPP1CC PPP2CA PPP2R5A PPP3CA PRCP PREP PRF1 PRKACA PRKCA PRKCB PRKCD PRKCE PRKCG PRKCH PRKCQ PRKCZ PRKD2 PRKDC PRKG1 PRMT1 PRMT3 PRMT6 PRMT8 PRSS1 PSENEN PSMB2 PSMB5 PSMB8 PSMD3 PSME3 PTAFR PTGDR PTGDR2 PTGER1 PTGER2 PTGER3 PTGER4 PTGES PTGFR PTGIR PTGS1 PTGS2 PTK2 PTK2B PTK6 PTP4A3 PTPA PTPN1 PTPN11 PTPN2 PTPN22 PTPN6 PTPN9 PTPRA PTPRC PTPRCAP PTPRF PTPRG PTPRS PYGL PYGM QPCT QRFPR RAC1 RAF1 RARA RARB RARG RASA1 RASGRF2 RASGRP1 RASGRP3 RASSF1 RB1 RBBP9 RBP4 RELA REN RET RGS4 RGS8 RHOA RIOK1 RIOK3 ROCK1 ROCK2 RORA RORB RORC RPS27 RPS6KA1 RPS6KA3 RPS6KA5 RPS6KB1 RPSA RUNX1T1 RUNX2 RXRA RXRB RXRG S1PR1 S1PR2 S1PR3 SAA1 SAE1 SCD SCN10A SCN2A SCN4A SCN5A SCN9A SELE SELL SELP SERPINA6 SERPINE1 SF3B3 SFRP1 SGK1 SHBG SHH SI SIGMAR1 SIK1 SIK2 SIK3 SIRT1 SIRT2 SIRT3 SIRT5 SLC10A1 SLC10A2 SLC16A1 SLC18A2 SLC1A3 SLC22A12 SLC22A2 SLC22A6 SLC27A1 SLC28A2 SLC28A3 SLC29A1 SLC2A1 SLC2A4 SLC37A4 SLC47A1 SLC5A1 SLC5A11 SLC5A2 SLC5A4 SLC5A5 SLC6A11 SLC6A13 SLC6A2 SLC6A3 SLC6A4 SLC7A11 SLC8A1 SLPI SMARCA2 SMARCA4 SMO SMYD2 SNCA SOAT1 SOAT2 SOD1 SORD SP1 SPHK1 SPHK2 SPI1 SPP1 SQLE SRC SRD5A1 SRD5A2 SREBF1 SREBF2 SRPK1 SRPK3 SSTR1 SSTR2 SSTR3 SSTR4 SSTR5 ST3GAL3 ST6GAL1 STAT1 STAT3 STAT6 STK17B STK3 STK33 STK4 STS SYK TAAR1 TAC1 TACR1 TACR2 TACR3 TAS2R31 TBK1 TBXA2R TBXAS1 TDO2 TDP1 TEK TEP1 TERT TGFA TGFB1 TGFBR1 TGFBR2 TGM1 TGM2 THBD THRA THRB TIAM2 TIMP1 TIMP2 TK1 TKT TLR4 TLR7 TLR8 TLR9 TMIGD3 TNF TNK1 TNK2 TNKS TNKS2 TNNI3K TOP1 TOP2A TP53 TPMT TRAP1 TRHR TRPA1 TRPC6 TRPM2 TRPM8 TRPV1 TRPV3 TRPV4 TSHR TSPO TTK TTL TTR TUBB1 TUBB3 TYK2 TYMP TYMS TYR TYRO3 TYRP1 UBLCP1 UCP1 UGCG UGT1A1 UGT2B7 ULK1 ULK2 UPP1 UQCRB VARS1 VAV1 VCAM1 VCP VDAC2 VDR VEGFA VHL VIM WDR5 WEE1 WNT3 WNT3A XDH YARS1 YES1 YWHAG ZAP70

Column: IPHB_A_2038209_SM5031.docx-0-Overlapping_targets
Caption: Supplemental Material  Click here for additional data file
Genes (39): ABCB1 AKT1 ATF2 BIRC3 CASP3 CASP9 CCNT1 CDC25A CDKN2A COMT CSF2 CXCL11 CYP2C19 DTYMK EIF2AK3 EPHX1 FABP1 FKBP1A GAPDH HDAC4 HPSE IKBKE IL6ST KAT2B LGALS8 MAPK10 MMP7 NQO1 P2RX7 PGK1 PNP PTGDR2 RARB SELP SMARCA2 SYK THRB TOP2A VCAM1

Column: IPHB_A_2038209_SM5031.docx-0-Overlapping_targets_1
Caption: Supplemental Material  Click here for additional data file
Genes (38): AHR ARG1 BIRC2 CASP1 CASP8 CCND3 CD86 CDKN1A COL1A1 CRP CXCL10 CYP24A1 EIF2AK2 EPHA2 F7 FGR GAP43 GUSB HDAC3 HPRT1 IKBKB IL6 JUND LGALS4 MAPK1 MMP1 NOS2 OPRM1 PECAM1 PLG PTEN RARA SELL SLPI STAT6 THRA TNF TYRP1

Column: IPHB_A_2038209_SM5031.docx-0-Overlapping_targets_2
Caption: Supplemental Material  Click here for additional data file
Genes (39): ADRB2 AR BCL2L1 CAPN1 CCND1 CD80 CDK9 CNR1 CREBBP CTSL CYP1A2 DNMT1 EGR1 EP300 F3 FGFR2 GABRA5 GRB2 HDAC2 HNF4A IGF2 IL5 JAK1 JUNB LGALS3 MAP3K7 MIF NOS1 OPRD1 PDGFRA PLEC PSMB8 RAF1 SELE SLC6A2 STAT3 THBD TLR9 TYR

Column: IPHB_A_2038209_SM5031.docx-0-Overlapping_targets_3
Caption: Supplemental Material  Click here for additional data file
Genes (39): ADORA1 APP BCL2A1 CAMK2D CCNA2 CD40LG CDK5 CMA1 CTSK CYP1A1 DNM1 EGFR ELANE F2RL1 FGFR1 GABPB1 GLUL HDAC1 HLA-DRB1 IFNG IL4 IVL JUN LGALS1 MAP2K1 MGMT NCF1 NFKBIA ODC1 PDGFB PLAU PRMT1 RAC1 SCN9A SLC37A4 STAT1 TGM2 TLR8 TYMS

Column: IPHB_A_2038209_SM5031.docx-0-Overlapping_targets_4
Caption: Supplemental Material  Click here for additional data file
Genes (39): ADK APOB BCL2 CA2 CCL3 CD4 CDK4 CHUK CTSG CYP11B1 DMPK EGF F2 FGF2 FYN GLI1 HBB HK2 IDO1 IL2 ITGB2 JAK3 LDLR MALT1 MERTK MYLK NFKB1 NTRK1 PDE4A PIK3R1 PRF1 PRKG1 PTPRC RXRA SLC29A1 SSTR2 TGFB1 TLR7 TYMP

Column: IPHB_A_2038209_SM5031.docx-0-Overlapping_targets_5
Caption: Supplemental Material  Click here for additional data file
Genes (40): ADA ALOX5 BAX C5 CCL2 CCR6 CDK2 CHEK2 CTSD CYCS DHFR EEF1A1 F10 FEN1 FOSL1 GJA1 HIF1A ICAM1 IL1B IRF3 JAK2 LCK LYN MDM2 MYC NCOA2 NR5A1 PCNA PIK3CG PPP1CC PRKDC PTPN11 RORA SLC22A2 SPP1 SRPK1 TGFA TLR4 TYK2 YWHAG

Column: IPHB_A_2038209_SM5031.docx-0-Overlapping_targets_6
Caption: Supplemental Material  Click here for additional data file
Genes (39): ACHE ALOX12 BAK1 C3 CCL11 CCR5 CDK1 CHEK1 CTSB CXCR4 CYSLTR1 EDNRB ESRRA FCER2 FOS GFAP HERC5 HSPB1 IL1A IRF1 KLK3 LTA4H MAPT MUC5AC NCOA1 NR3C1 PBRM1 PIK3CD PPIA PRKD2 PTK2B RHOA SLC1A3 SP1 SREBF2 TERT TKT TSPO VIM

Column: IPHB_A_2038209_SM5031.docx-0-Overlapping_targets_7
Caption: Supplemental Material  Click here for additional data file
Genes (38): ACE ALB BAD BRD4 CCKBR CCR4 CDH1 CFLAR CTNNB1 CXCR3 CYP3A4 E2F1 ESR1 FASN FOLH1 GC HDAC9 HSPA8 IL13 IRAK4 KIT LIPA MAPK8 MTOR NR1I2 PARP1 PIK3CB PPARG PRKCA PTGS2 RET SLC16A1 SOD1 SREBF1 TBK1 TK1 TRPV1 VHL

Column: IPHB_A_2038209_SM5031.docx-0-Overlapping_targets_8
Caption: Supplemental Material  Click here for additional data file
Genes (38): ABL1 AKT3 BACE1 BRD3 CASP7 CAV1 CCR3 CDC42 CES1 CSNK2A2 CXCR1 CYP2D6 DYRK1A ERN1 FASLG FN1 GBA1 HDAC6 HSP90AA1 IL10 INS KDR LIMK1 MAPK3 MPO NR1H2 PABPC1 PIK3CA POLB PTGER4 RELA SHH SNCA SRC TACR1 TIMP2 TPMT VEGFA

Column: IPHB_A_2038209_SM5031.docx-0-Overlapping_targets_9
Caption: Supplemental Material  Click here for additional data file
Genes (38): ABCG2 AKT2 ATR BIRC5 CASP6 CAT CCR1 CDC25C CEBPA CREB1 CSNK2A1 CXCL8 CYP2C9 DUT ERBB2 FAS FLT4 GATA1 HDAC5 HRAS IKBKG ILK KAT5 LGALS9 MAPK14 MMP8 NQO2 P2RY1 PGR POLA1 PTGER2 RB1 SERPINE1 SMARCA4 TAC1 TIMP1 TP53 VDR
